Source: Rummagene, which extracts columns of genes from supplementary tables. Genes are given as human symbols even where the study used another organism, and not in the table's order.

Genes (5): SREBF1 PNPLA3 OCA2 SCD CD36
Column: 41418_2025_1507_MOESM2_ESM.pdf-0-FAS

Paper: PMC12500862
